Source: Rummagene, which extracts columns of genes from supplementary tables. Genes are given as human symbols even where the study used another organism, and not in the table's order.

Genes (25): ADAM9 CCND1 CLDN1 CTDSPL DUSP6 EPHA2 ERRFI1 ETV4 ETV5 FZD7 GPRC5A IGFBP3 ITGA3 MTUS1 PHLDA2 PLEKHH1 S100A16 S100A6 SEMA3A SLC1A1 SPRY4 TFAP2C TNFRSF12A TNFRSF21 TPD52L1
Column: MCO2-7-e70591-s001.xlsx-braf25_map-Hgnc_symbol; MCO2-7-e70591-s001.xlsx-braf25_map-Ensembl_gene_id; MCO2-7-e70591-s001.xlsx-braf25_map-External_gene_name

Paper: PMC12868921
